Paper: PMC11795277
Source: Rummagene, which extracts columns of genes from supplementary tables. Genes are given as human symbols even where the study used another organism, and not in the table's order.

Column: FBA2-7-e1479.nxml-TABLE_1-Gene
Genes (6): IGFBP3, SEMA5A, CXCL14, WNK1, THBS2, TSPAN1
